Paper: PMC10769532
Source: Rummagene, which extracts columns of genes from supplementary tables. Genes are given as human symbols even where the study used another organism, and not in the table's order.

Column: IRNF_46_2295431.nxml--Gene
Caption: the genes of interest was normalized to 18s rRNA. The primers are listed in **Table 1**  qPCR Primer sequencesPTPRCICAM1VCAM1IL10RACCR2PPARALOXSPP1
Genes (8): PTPRC, VCAM1, PPARA, LOX, SPP1, CCR2, IL10RA, ICAM1
